Paper: PMC11935549
Gene lists read by software from the paper's tables and supplementary files (Rummagene). Names were converted to human gene symbols, whatever the organism studied; row order is not kept.

Column: JAH3-13-e036906-s001.xlsx-Table_S2-Unnamed_6
Genes (50): ABCA1, ANGPTL8, AP1G1, APOA4, APOA5, APOB, APOC1, APOC3, APOE, BCL7B, BUD13, C16orf46, CERT1, CETP, CPS1, DAGLA, DMGDH, DOCK6, DOCK7, FADS1, FADS2, FADS3, GCKR, GRAP, HP, HPR, KCNQ1, KIAA2013, LIPC, LIPG, LMO1, LPL, MGAM, MLXIPL, MTHFR, MYRF, NECTIN2, PCIF1, PKD1L3, PLTP, PMFBP1, PYROXD2, SIK3, SLC16A10, SLC5A10, SLC7A6, SNX17, SYT7, TOMM40, ZNF335
